Paper: PMC12288800
Gene lists read by software from the paper's tables and supplementary files (Rummagene). Names were converted to human gene symbols, whatever the organism studied; row order is not kept.

Column: MEC-34-e17552.nxml-TABLE_1-Gene_symbol
Genes (9): ARL1 MLST8 ACP6 GOLPH3L BOK LARP1 CIMIP4 STC2 PPP1R37

Column: MEC-34-e17552-s001.xlsx-Table_S12-Unnamed_5
Genes (212): PBLD CREBL2 AFMID LRBA NIT2 FRMD4B DEPDC7 CIMIP4 BLNK SUSD3 NADK ABHD14B SAMSN1 EDEM1 CXCL12 MAPK12 SFRP1 ACMSD FAHD1 DEPTOR SLC25A47 LZTS3 LEAP2 APOB SERPINF2 SLC67A1 CRYBG3 ALDH4A1 SH3TC1 MTUS1 TM4SF4 MBL2 OAF PCK1 LRRC32 CDO1 SELENOP MARVELD3 NDRG1 AP1S3 OSGIN1 MPP1 RHOBTB1 ACAA1 MC5R ITGA1 PTH1R SLC7A2 TDO2 LGMN AGPAT2 MCOLN2 PDE8A ELOVL7 IGF2 CTH COBL GK CD164 IL15 APOA1 AMN PTGER4 CASP6 SORD GJB1 ACP2 BCO1 ATP6V0E1 BSPRY TTPA KCNIP4 EXOC3L4 TNFSF10 PSPH UROC1 DPP4 HYKK PGLYRP2 GPT2 CENPQ FYB1 MGST1 LY86 SLC20A1 NEIL3 NLRC5 TSPAN8 SULT1C4 DPYD ARG2 FAH GDA XYLB CPN1 B2M DHTKD1 ST6GAL1 REL EPS8L2 PIK3AP1 MTHFD1 LRRC58 CP GART ACOX1 DTX3L ALOX5AP C8G RBP4 LCAT EPSTI1 RAB20 SGK2 NRG4 AGR2 CETP LCP1 CDH1 SUGCT ALDOB NFYA SLC37A4 IVNS1ABP GPD1 AMDHD1 PLS1 APOH GATM PTTG1IP SH3KBP1 DNASE1L3 ACSS3 HTATIP2 CITED2 PM20D1 DENND2D PARP9 ACSL5 EDNRB RIDA TMED5 CMTM8 CGNL1 SLC25A48 MET SOD3 NOCT XDH MTR SLC26A4 RPIA NMRK1 PPARGC1A IQGAP2 ESRRB GSTZ1 GNS SHPK FGB NFE2L3 BDH2 SPI1 ADAM28 IGFBP1 SYCP1 L3HYPDH PTPN6 ACTG2 CD82 RBP5 PROX1 EGLN3 ALDH1A1 PTGR1 DHRS7 AIFM2 EHHADH ALDH9A1 ACKR5 FGA PLCG2 GOT1 RHAG MOCOS ECHDC2 MAN1A1 ASPG PLXND1 HAO2 SLC13A3 CALHM6 SHROOM1 FABP1 FAM149A ACADS DDT DCDC2 HERPUD1 NR1H4 C9 SLC16A5 CD74 ANXA13 SLC25A10 AGXT2 HPGD LYN CIDEA PLA2R1 TBX5 RNF152

Column: MEC-34-e17552-s001.xlsx-Table_S12-Unnamed_10
Genes (111): QDPR RAB43 GCHFR TENM2 VTN LPIN2 EPB41L4B C1QB SLC30A10 CDH2 SPATA13 ENC1 AXIN2 BASP1 AMIGO2 ROGDI ENPP2 AP3S1 RAB3IP DIO2 ITPKA NOXA1 NEBL UGT8 RAB11FIP4 CSF1R SLC25A13 PANK1 CNMD GGACT HMGCS1 A2M FASN PDZK1 LRRC8B FHAD1 PCYT2 CTSO GRK5 KCNT2 TKT CFI DIO1 NRSN1 APMAP ENO1 ACAT2 ABAT AGT BEND6 GCSH MINPP1 SLC38A4 FN3K SALL1 ERP29 AMT INSIG1 C1QA SHTN1 PLPPR4 FABP7 SLC4A4 AGMO FRMD3 ENPP5 ABHD6 SLC5A3 PLPBP RET SPR CD2 GLDC DHFR TSPAN13 ACO1 CXXC5 CADPS DNAJC12 CALM2 LDHB PHGDH C1QC SHANK2 B3GALT5 IRAG2 RANGAP1 CFAP99 ELL2 MRPS6 SLC16A2 CPNE8 SLC6A9 SORBS2 IDH1 EIF2AK2 MAP3K13 HKDC1 NADK2 FARP1 JCHAIN SLC22A5 GFRA1 ABCD2 ACSF2 SFXN1 AGPAT3 ZNF804A DYDC1 LRRC8D TGM4

Column: MEC-34-e17552-s001.xlsx-Table_S12-Unnamed_15
Genes (230): MMP24 MLLT11 PKM TMEM52 NCAM2 AMOTL1 TTLL9 PDZD7 LINGO1 GABARAPL1 DNAJB5 YWHAH ARPP21 CD99L2 ABLIM3 CEP170 ADGRB1 PAX7 PGM2L1 PPP1R3C FRMD5 PRKCQ MRAS MAP1A ATP1B4 AGL MYADML2 DPYSL2 CLTCL1 PKNOX2 CA3 SYT11 AMPD3 JAKMIP2 TGFB2 CELF2 UCHL1 VIM KCNQ5 NR4A2 EPDR1 MAPK8IP3 SYT1 PCOLCE2 PAK3 BIN1 TMEM9 LSAMP ASB10 NCAM1 PLPP7 ACSL6 BTBD8 KCNC1 EPB41L3 NRXN3 RNFT2 PDE10A EIF4E3 GPM6B TMEM35A CRYAB MCF2 OXCT1 MAPKAPK3 REEP1 SLC35F1 LRRC3B CFL2 ADGRB3 IFFO1 MYO16 KCNN2 NBEA HCRT GABRD DTNA PLCD4 PDE7B MPPED1 RALY SOX10 RRAD CNTNAP2 STRIP2 PRKG1 TMEM47 DNAH5 CCDC141 RIPOR2 SACS SH3GL3 MGARP EEF1A2 HHATL GUCY1A1 RYR3 UBE2QL1 MEF2C CADM2 SLC27A1 ADGRL3 LNPK ENAH PLPPR5 CNKSR2 TAGLN3 ABLIM2 ALDOC ACTR3B FAM184A ERBB4 VDAC1 KIAA0408 RNF144A PPP1R14C MEGF10 FMN2 CAP2 SFRP4 PLN CDH13 NOVA1 C1QTNF4 PPP3R1 FGF13 PPP2R3B EGR1 DOK5 ANXA6 VIP TTLL7 MMP16 SH3PXD2A CMYA5 LIMCH1 MAP1B RBFOX1 STAC3 CACNA2D1 PPP2R2C TMEFF1 SLC8A3 PCDH19 GYG1 RASGRF1 CERCAM ADAMTS20 PCSK2 NPY TACC2 PKIA NKAIN4 SLC4A3 LIMD1 CFAP97 TMOD1 FAM162B SPON2 CAVIN4 CORO6 ADPRHL1 CAMK2A MAP4 ZNF106 AQP1 ATP2A3 P2RX5 TPBGL TIMP4 SLC16A3 SLC25A12 MBP FGF1 NETO2 LUZP2 EPHA3 PLAC9 LARGE1 ADCYAP1R1 FAM13B FMOD RUNX1T1 TENM3 GAP43 IDH3B AKAP6 STUM BNIP3 GRM4 OSBPL1A PLAAT1 WNK2 FHOD3 OTUD7A KIF1B RAMP1 RGS7BP GPD2 MAPT SYPL1 NTRK3 ZBTB18 PPFIA2 SCN8A TMEM255A AHCYL2 CCDC110 GADL1 TMEM38A CORO2B KCNJ11 CEP85L KCNMA1 EGF PGM1 CCDC57 TMEM108 DUSP26 NUDT3 HTR1B POMGNT2 GLDN GGT7 ZNF638 PPARD LHFPL5 PRKAB2 NR4A3 JPH1

Column: MEC-34-e17552-s001.xlsx-Table_S12-Unnamed_20
Genes (144): ASXL3 CRIP2 DIRAS3 HTR2C MYO9A ZNF385D CTNNBIP1 FLRT2 TMSB15B GSDME TCF4 KLC1 MAPRE2 MAP7D2 THY1 ATP1B3 CMIP PENK EVL LDAF1 GDPD1 PCDH20 GAS7 KCTD15 CDH11 PTPRZ1 EFNB2 APCDD1L CHGB F3 CAB39L BOK GPSM2 FGFR3 ZNF703 SNCG GAB2 HOPX CPEB1 SYNC GALNT17 DSTN NRCAM PFKP PPP2R2B INHBB ATP2B4 RGS12 DPYSL3 FHDC1 RNLS VSNL1 P2RX6 ARHGEF9 MARCKSL1 CXCL14 ELOVL4 RACGAP1 LRRC49 PHACTR3 PLTP GJA1 CDKN1A RGMA RD3 SYN3 FAM135B HSD11B1L CPNE2 MRTFB JAZF1 HOMER1 WIF1 ROBO1 CRTAC1 SNCB PDZRN4 OSGIN2 AACS STARD6 PRNP NT5E AFAP1 DLG2 MPP7 CACNB4 MAP2 CHL1 NPTN HEYL TBC1D9 ADAMTS17 NFASC FGF12 MTCL1 TIAM1 CREB3L1 FGF10 YWHAZ KIFAP3 SRPK2 JPH3 SELENOM ALDH1L2 LURAP1 SQLE AFAP1L2 SLC7A5 FAM13C CACNA1C SOX9 DIPK1B PPP3CA TYRO3 P2RY1 EFHD1 SLC60A1 ABTB3 BRINP1 TUB SERPINE2 SPHKAP PLXNA2 SLC6A15 SLC35B4 MANEA DLK1 SPARC ARHGEF4 CABP1 DCLK1 NRN1 CLSTN1 IGSF3 MYO5A LAMA4 DOCK9 ANK2 BCL11B BDNF ACOT7 GM2A CDKL1 BTBD3

Column: MEC-34-e17552-s001.xlsx-Table_S12-Unnamed_25
Genes (132): ERRFI1 SLC27A5 C8A CFH SLC16A4 TINAG ATP10B SLC16A10 HMGCL SLC25A29 SLC2A2 SYTL2 TRANK1 HMGCS2 GCNT1 TAT ALB F2 BBOX1 FAM20A SRGN KCNMB1 GGH ST14 RBM47 STAB2 FZD4 CAT SGK1 KMO RASGRP1 CLDN10 KYNU GATA6 PAICS TTC36 ATP6AP1 CREM HGFAC ZFP36L1 PDIA4 ZDHHC4 SLC25A6 MYO7A DRAM2 FDX1 STC2 MAT1A A1CF NMI AGMAT ALDH7A1 PPARA GGT5 SERPINA10 APOC3 PNPLA7 SESN2 KIF18A NR2F2 C7 SLCO2B1 SERPINC1 CDC42EP1 ETFA LAPTM5 OLFM4 FGFR4 ESRRG ACLY NEDD9 RRBP1 FAXDC2 ALDH6A1 SLC6A4 FN1 SHMT1 SPP1 PHYHD1 TSPO2 ATP1A1 CAPSL TPD52 CHDH PLG C5 SMPDL3A CREB3L2 HEBP1 CASP7 HIPK2 PGM2 PROZ IRF1 ACSL1 HHEX HAAO CAPN9 RASEF HPD NR5A2 ECHDC3 N4BP2L1 UPB1 HPX HNF4G PDIA5 C1R RFFL TP53INP1 DMGDH ACOX2 TRAM2 APOA4 RMDN1 AASS C1S AHCY FXYD2 AMBP SLC66A1 FTCD RMDN2 OAT PKHD1 SLC3A1 DPYS CNKSR1 CDHR2 ALDH8A1 HAVCR2 MST1

Column: MEC-34-e17552-s001.xlsx-Table_S12-Unnamed_30
Genes (169): EBF3 MFAP5 UACA POPDC2 FGL1 PGM5 EGFL6 IGFN1 TGFB3 CAVIN1 CHAD KCTD20 INKA1 COL5A2 FBXO32 COL6A1 ABCB6 TNFRSF6B FKBP10 ULK1 KIAA1217 PARM1 FNDC1 PDGFD GLI3 GPR157 COL14A1 ANXA2 BAG2 FILIP1L JUN ENDOD1 DUSP10 PTPN14 PLOD2 TPM1 ACTC1 MYH11 PALLD ADIPOQ SACK1B FBXO30 OSR1 ABI3BP TNNT2 CTSK SQSTM1 SERINC2 CAV1 NEXN SACK1A SESN1 MMP2 PLIN4 RCAN1 PAIP2B MOXD1 DCN OTUD1 BMP7 VGLL3 OGN PHTF2 S100A1 MAP3K20 FZD8 ANGPTL2 COMP ETV7 CENPF PDLIM3 PNPLA2 GFPT2 PRELP MXRA5 SNX16 CILP LUM KLF5 LPL ARRDC4 SVIL YBX3 COL1A2 SDR16C5 CEP85 TPM2 MMRN1 PHF19 AGTR1 TGFBI SLAIN2 SEMA3C FYCO1 BLCAP LRRC14B EMP1 F13A1 TBX15 ASB2 G0S2 METRNL COL6A3 FBLN2 KLF2 MATN2 PLEKHN1 SNAI2 DPT MYO18A SSPN SMTN NMRK2 PDLIM4 FOS LVRN CAPN6 COL8A1 CRY1 STOM POSTN FBXL22 FBN1 FHL1 XKRX MAFF ANO1 JDP2 MXRA8 ASB11 LOXL2 LRIG3 UBE2D3 CD109 MAP3K8 ITIH5 PMP22 TENT5B PLEC FGFR1 RBP7 FHL3 IGFBP3 NFATC1 WHAMM OLFML3 PLEKHM2 MEOX1 GSN MLIP ECM2 CCDC80 JPH2 ALDH1A3 CASZ1 HSPA2 EMP2 SYNPO2 MN1 STK17B PACSIN3 LAMA3 BAG3 MYOF THBS2 COL6A2 COL5A1 JAG2 CX3CL1

Column: MEC-34-e17552-s001.xlsx-Table_S12-Unnamed_35
Genes (87): PNPLA8 FH GPX3 GAPDH RILP IGDCC4 BTG1 LITAF ACACB CHAC1 SLC43A2 ADRB2 ZFAND5 CROT KREMEN1 TRIB1 HADHB ARRDC2 ZBTB16 DBT RCSD1 ANK1 FHOD1 ASPH SCN4A IGF2BP1 SMOC2 LDLRAD4 UGP2 VWA3B PNRC1 WIPF3 ETNPPL CD36 FADS6 GAMT CARD19 GLUL ACOX3 HJV STEAP3 MCRIP2 CAPN3 KLHL24 ZNF385B FBXO31 PDE4B CALCOCO2 ANKRD9 HOMER2 MAPKAPK2 SLC22A3 HMOX1 BTG2 GKAP1 SIK1 IDH2 CADM1 GADD45G ANTXR2 FTH1 SLC16A6 CD81 CISH PSME4 ACSS2 MYOM1 MIEF2 PALMD CLIC5 IL13RA2 ATIC GHR LPIN1 SLC22A16 NNT PTP4A2 PTPN21 TCEA3 GPRC5B LRG1 PDK4 GNG4 DAPK2 WFDC1 KLF15 LRRC39

Column: MEC-34-e17552-s001.xlsx-Table_S12-Unnamed_40
Genes (67): FNDC5 HTRA3 DES MYOT IP6K3 MYO18B POPDC1 NEB TNNI1 TTN TRIM55 RILPL1 TNNT3 SMTNL2 POPDC3 FAM184B PDZRN3 ABRA USP13 KBTBD13 SLCO5A1 CHRND LRRC2 MYOZ1 EYA1 PLCE1 ST8SIA2 SYNPO2L UNC45B RPL3L DYSF GMPR FABP3 HDAC9 ANKRD1 CAMK2G LMOD2 KLHL40 TMEM182 CKMT2 SNTA1 KLHL30 GOLM1 MYL3 XIRP1 SNCA RETREG1 TRIM63 FBXO40 MYL1 SSH2 GREM1 CSRP3 NT5DC3 KLHL41 MAP7D1 HSPB7 ADSS1 MECOM ADA KCNJ2 SLC25A4 TXLNB DMD LMOD3 ASB5 RBM38

Column: MEC-34-e17552-s001.xlsx-Table_S12-Unnamed_45
Genes (44): LAMA2 MCM2 LMOD1 TCF7L1 EGFLAM HOXA7 LPP HOXB8 RGS2 THBS1 COL4A2 ATF3 FRAS1 FOXO3 CRIP1 HOXA6 TEAD4 OSR2 MICAL2 TXNIP TRIM45 SYNE2 RBM24 HOXA5 MGP CCN1 LAMB1 FILIP1 FKBP5 CCDC102B LMCD1 B4GALNT3 HOXA9 DUSP1 PRSS23 MUSTN1 PHEX HOXA4 CHST9 SLN CPZ PLA2G15 COL4A1 ADAMTS12

Column: MEC-34-e17552-s001.xlsx-Table_S12-Unnamed_50
Genes (68): ESRP2 DSC1 EPB41L4A PLK1 CDCP1 SLC30A1 NUSAP1 COL3A1 MTHFD1L GLTP INCENP SDC1 FERMT1 ZC3H12A TRIM29 MYO5B MKI67 EXPH5 PERP CITED4 MYD88 MAPK13 AR GK5 SACK1H CKS2 GAREM1 EEF1A1 LURAP1L CENPE MYH9 RAB11FIP1 LPAR6 ASPM TTC39B TOP2A STEAP4 KPNA2 SFT2D2 CRELD2 EPHA1 BAMBI DSG2 EGFR SERPINH1 S100A16 CDC20 PATJ LLGL2 PPIF NET1 PDLIM1 CKAP2 MAFB PLCH2 CXADR PIK3CB GSTT2B SRD5A1 CA9 ACTN1 SMC2 NFKBIZ LGR4 GSR KIF20B KIF15 CLDN1

Column: MEC-34-e17552-s001.xlsx-Table_S12-Unnamed_55
Genes (88): LAD1 IRF6 LCNL1 FMN1 SCIN SCNN1B GEM HOXC10 MAP3K1 NDNF HOXC9 COL4A5 GRHL2 WNT4 CSRP2 LRRN4 IMPA2 OVOL2 EPCAM PDZK1IP1 LRRC1 WLS TLCD1 PPL KCNJ15 PTPN13 TC2N EPHB3 TMEM40 GATA3 SCNN1G EZR PLBD1 GPNMB MYO6 EHF SCNN1A LMX1B AREG ATP12A TYRP1 TFAP2E BMP2 B3GNT5 CD9 ITGB5 ITPR2 REG4 CHMP4C EREG ARHGEF5 TIMP3 EVPL MPZL2 EFEMP1 FGFR2 ATP2C2 RIPK4 CPM TNFAIP2 ARSJ MATN4 AQP3 CARHSP1 IRX3 IRX2 RPS6KA1 EPHB2 ATP8B1 MYLK DSP AOAH MACC1 JAG1 LGALS3 COL12A1 KCTD1 CSTA ITGB6 PTGS2 TFAP2B CAPN2 PRKX EMX2 SLC35F2 SGPP2 TMEM154 ACKR4

Column: MEC-34-e17552-s001.xlsx-Table_S15-Unnamed_1
Genes (63): ACP6 SH3BGRL SLC71A2 RET TSGA10 FN1 GOLPH3L IVNS1ABP HOXC9 HECW1 DGAT2 CGGBP1 CCDC92 PBLD EZR EREG LARP1 CIMIP4 PCP4 COBL METRNL PLIN1 NT5C PDE7B ATP2A2 HESX1 STC2 HOXD11 RBP4 PPP1R37 ABLIM3 CD151 CCDC88C EPHB2 COQ2 NEBL A2M CEP43 TMEM132C SLC16A10 TCF7L1 HOXC10 NETO2 SHPK ANO1 GNS HSD11B1L BEND6 TMEM254 MCOLN2 LIPA DNAJB5 OSR1 NINJ1 MLST8 LPL IGF2BP1 RTN4R ATP8B1 ARL1 STAT6 CEP19 BOK

Column: MEC-34-e17552-s001.xlsx-Table_S15-Unnamed_2
Genes (70): BEND6 MCOLN2 HOXC9 RIPK2 RBP4 LPL TGM3 MLST8 COQ2 FN1 PDE7B PLIN1 LIPA NT5C GNS HOXD11 RTN4R GOLPH3L CCDC88C HECW1 RET EPHB2 STC2 PPP1R37 SHPK CGGBP1 NINJ1 IVNS1ABP PCP4 ACP6 HOXC10 A2M BOK SLC16A10 LARP1 SH3BGRL OSR1 STAT6 DGAT2 SLC71A2 CEP19 DNAJB5 CEP43 A2ML1 GPD1L COBL ALDH3B1 ATP8B1 TMEM132C PBLD HESX1 ANO1 ABLIM3 EREG NEBL ARL1 CIMIP4 CD151 TMEM254 ATP2A2 CCDC92 NETO2 TSGA10 TCF7L1 EZR COX11 IGF2BP1 HSD11B1L METRNL MMP27

Column: MEC-34-e17552-s001.xlsx-Table_S16-Unnamed_1
Genes (23): VWDE RXFP2 MFAP5 ANGPTL2 MEOX1 GAMT PLIN1 DGAT2 CCDC102B SIM2 HOXA7 GSN EYA1 MGP ALPK3 POSTN MXRA5 UACA RAPSN SPIDR STAB2 STC2 OGN
